Gene lists read by software from the paper's tables and supplementary files (Rummagene). Names were converted to human gene symbols, whatever the organism studied; row order is not kept.

Genes (47): CCL5, CXCL13, CD93, IGFBP6, CXCL16, CCL21, CX3CL1, IL10, IGFBP1, IL22, CCL19, IL15, CXCL10, CHI3L1, IL1RN, CFD, IL2, DKK1, CXCL9, IGFBP3, LDLR, CD14, CXCL1, IGFBP5, CD40, CCL2, IL11, HGF, CXCL11, CCL22, CD160, CCL17, IL7, TNFSF13B, CXCL2, EGF, CRP, IL5, GDF15, IL6, IL13, IL27, AREG, CCL20, IL4, IL3, LIF
Column: jci-134-172014-s246.pdf-1-Cytokine

Genes (51): CHI3L1, CCL2, IL11, HGF, IL10, IGFBP3, CXCL10, CXCL13, CD93, TNFSF13B, LIF, CD40, CD14, IL13, CCL19, CXCL2, IL27, IGFBP5, IL2, MMP2, CRP, IL1RN, IL3, IL22, DKK1, CXCL1, LDLR, IL7, IL5, CXCL16, CD160, CXCL9, CCL22, CCL20, MMP3, IL4, CXCL11, CCL21, CCL17, MMP9, GDF15, CCL5, MPO, IL6, IGFBP6, CX3CL1, CFD, AREG, EGF, IL15, IGFBP1
Column: jci-134-172014-s246.pdf-3-Unnamed_0

Paper: PMC11093597
